Paper: PMC3276492
Gene lists read by software from the paper's tables and supplementary files (Rummagene). Names were converted to human gene symbols, whatever the organism studied; row order is not kept.

Column: pone.0030748.s004.docx-0-Gene
Caption: each human homolog were chosen using the University of Santa Cruz Genome Database (http://www.genome.ucsc.edu). **Table S2**  Microsatellite markers used for LOH analysis in sporadic breast tumors. (DOCX)  Click here for additional data file
Genes (8): FANCM, OMA1, OTC, PIF1, PRDX1, PRDX2, PRDX3, PRDX4

Column: pone.0030748.s008.docx-0-Human_Homolog_s
Caption: BLASTp to all Homo sapiens proteins. Table 1 lists the potential human homologs, and **Table S6**  Human Homologs of Candidate Suppressors of Alu -mediated recombination. (DOCX)  Click here for additional data file
Genes (5): ATM, FANCM, GRHPR, OMA1, OTC
